Paper: PMC11369092
Source: Rummagene, which extracts columns of genes from supplementary tables. Genes are given as human symbols even where the study used another organism, and not in the table's order.

Column: 41422_2024_1013_MOESM3_ESM.pdf-3-Protein
Genes (14): EIF3A EIF3C EIF4A1 EIF4B RPS11 RPS14 RPS16 RPS19 RPS27 RPS3 RPS3A RPS4X SMYD5 UBA52
